Paper: PMC2820389
Gene lists read by software from the paper's tables and supplementary files (Rummagene). Names were converted to human gene symbols, whatever the organism studied; row order is not kept.

Column: v1.xml-Table_2-Unnamed_0
Genes (10): CDK4, CDKN2A, EGFR, IDH1, NF1, PIK3CA, PIK3R1, PTEN, RB1, TP53
